Paper: PMC10196222
Source: Rummagene, which extracts columns of genes from supplementary tables. Genes are given as human symbols even where the study used another organism, and not in the table's order.

Column: JEV2-12-e12315-s028.xlsx-Plasma_EV_proteins-Gene_names
Caption: Supporting Information  Click here for additional data file
Genes (481): A2M, AARS1, ABCB6, ABI3BP, ACAN, ACE, ACHE, ACP1, ACTG1, ACTN1, ADAM10, ADAMDEC1, ADAMTS13, ADD2, ADIPOQ, ADISSP, AHCY, AK1, ALAD, ALPL, AMBP, ANGPTL6, ANK1, ANPEP, ANXA1, ANXA11, ANXA6, ANXA7, APEH, APOA1, APOA2, APOA4, APOB, APOC3, APOC4, APOD, APOE, APOH, APOL1, APRT, AQP3, ARF5, ARHGDIB, ARPC3, ARRDC1, ART4, ATP1A1, ATP1B3, ATP6V0D1, ATP7A, AZGP1, B2M, BASP1, BCL9L, BIN2, BLVRA, BPGM, BROX, BST2, C1QA, C1QB, C1QC, C1R, C1S, C4BPA, C4BPB, C5AR1, C7, C8A, CA4, CALML5, CAMP, CAP1, CAPN1, CAPZB, CASP14, CAST, CAT, CAVIN2, CBR1, CCL5, CCNY, CCS, CCT3, CCT6A, CCT8, CD151, CD177, CD2, CD247, CD36, CD38, CD44, CD47, CD48, CD53, CD55, CD58, CD59, CD5L, CD6, CD63, CD81, CD99, CFB, CFP, CHMP1A, CHMP1B, CHMP2A, CHMP4A, CHMP4B, CHMP6, CIB1, CLDN5, CLIC1, CLIC2, CLIC4, CLU, CMPK1, CNP, CNRIP1, COLEC11, CORO1A, CP, CR1, CRIP2, CXCR1, CYBB, CYBRD1, DAAM1, DBNL, DCD, DCUN1D1, DDI2, DIAPH1, DMTN, DPP4, DSC1, DSG1, ECM1, EEF2, EFNB1, EHBP1L1, EHD1, EIF4B, EMCN, EMILIN1, ENDOD1, ENO1, ENOPH1, EPB41, EPB42, ESD, F11R, F13A1, F2, F5, F8, FABP5, FAM151A, FAM234A, FAT1, FCER1G, FCGBP, FCGR3A, FCN2, FERMT3, FGA, FLOT1, FN3K, FN3KRP, G6PD, GCA, GCLC, GCLM, GDI1, GDI2, GFUS, GMPR, GNA13, GNAI3, GNAQ, GNB1, GNB2, GNB4, GNG2, GNG5, GOLGA7, GP1BA, GP1BB, GP5, GP9, GPI, GPLD1, GPRC5B, GPX1, GRB2, GSDMA, GSN, GYPC, H1-2, H1-5, HAGH, HBA1, HBA2, HBB, HBD, HBG1, HBG2, HBM, HBQ1, HEBP1, HEG1, HGFAC, HINT1, HLA-A, HLA-B, HLA-C, HMBS, HP, HPR, HPRT1, HPX, HRG, ICAM1, IGH, IGK, IGL, IGLL5, IST1, ITGA2B, ITGA4, ITGA6, ITGAL, ITGAM, ITGB1, ITGB2, ITGB3, ITGB6, ITIH3, JCHAIN, KATNAL2, KEL, KLKB1, KNG1, KPLCE, KPNB1, KPRP, KRAS, KRT23, KRT6B, KRTAP11-1, LAMP1, LAMTOR1, LAMTOR4, LAMTOR5, LCK, LCN1, LDHB, LDLRAD4, LGALS3, LGALS3BP, LPA, LRRC57, LRSAM1, LTB4R, LTBP1, LTF, LY6G6F, LYZ, MARCHF8, MARCKSL1, MBL2, MBP, MFGE8, MIF, MME, MMRN1, MPO, MPP1, MTHFD1, MUC2, MUC6, MYCT1, MYH9, NAP1L1, NAP1L4, NAPA, NAPG, NHERF1, NHERF2, NID1, NSF, NSFL1C, NT5E, NUTF2, OLFM4, ORM2, PA2G4, PAFAH1B3, PAICS, PCBP1, PCMT1, PEBP1, PECAM1, PEPD, PFAS, PFKL, PGD, PIGR, PIN1, PIP4K2A, PITHD1, PKLR, PLG, PLIN3, PLP2, PLSCR1, PLSCR4, PLVAP, PODXL, PON1, PPBP, PPME1, PRDX1, PRG4, PRNP, PROS1, PSAPL1, PSMA2, PSMA3, PSMA4, PSMA5, PSMA6, PSMB2, PSMB4, PSMB6, PSMB7, PSMD5, PSMD9, PSME1, PSMF1, PTGES3, PTPRC, PTPRCAP, PTPRJ, PTTG1IP, QSOX1, RAB10, RAB14, RAB18, RAB1A, RAB21, RAB27B, RAB35, RAB5B, RAB5C, RAB6B, RAB7A, RAB8A, RAB8B, RABEP1, RAC2, RAD23B, RALA, RALB, RAN, RANBP1, RAP1A, RAP1B, RAP2A, RDX, RELN, RGS10, RNF11, RNH1, RP2, RPIA, RPS15, RUVBL1, RUVBL2, S100A4, S100A6, S100A8, S100A9, S100P, SAA4, SCAMP2, SDCBP, SELENOP, SELPLG, SEMA7A, SERPINA1, SERPINA3, SERPING1, SETMAR, SFN, SKOR2, SKP1, SLC11A2, SLC14A1, SLC16A1, SLC1A5, SLC29A1, SLC2A1, SLC31A1, SLC40A1, SLC43A1, SLC44A1, SLC44A2, SLC4A1, SLC7A1, SLCO2A1, SMIM1, SMIM5, SMR3B, SNAP23, SNAP29, SNX3, SPN, SPTA1, SPTB, SRI, SSC5D, STEAP3, STK10, STMN1, STMN2, STOM, STX11, STX12, STX7, STXBP3, SVIP, TAGLN2, TALDO1, TBC1D24, TBCA, TCP1, TF, TFRC, TGFB1, TGM3, THBS1, TLN1, TM4SF4, TMC6, TMEM63B, TMOD1, TMSB10, TMSB4X, TPM1, TRIM33, TSG101, TSPAN14, TSPAN2, TSPAN4, TSPAN9, TTLL12, TTYH3, TXN, UBE2O, UBXN6, UROD, USP14, VAMP8, VASP, VAT1, VPS28, VSIR, VTA1, VTN, VWF, XK, XPO7, YWHAB, YWHAG, YWHAH, YWHAQ, YWHAZ, ZYX

Column: JEV2-12-e12315-s026.xlsx-Plasma_EV_proteins-Gene_names
Caption: ex vivo changes induced by the respective BCT. LC‐MS/MS identified 710 unique proteins (Table **S6**)  Supplementary table 9. Impact of BCT type (n=5) on rEV recovery, sample quality and ex‐vivo release of blood‐cell derived EV (n=5), 60 min (T1), 8h (T2) and 72h (T3) following sample collection (BPI evaluation). Data are depicted as mean values with standard deviation  Click here for additional data file
Genes (451): A2M, ABCB6, ABCG2, ABI1, ACAN, ACE, ACHE, ACP1, ACSL3, ACSL6, ACTN1, ADAM10, ADAMTS13, ADD2, AFM, AGT, AHCY, AHSG, AK1, AKAP19, ALAD, ALDH16A1, ALPL, AMBP, ANGPTL6, ANK1, ANKLE2, ANPEP, ANXA1, ANXA11, ANXA3, ANXA7, APEH, APOA1, APOA2, APOA4, APOB, APOC1, APOC3, APOC4, APOD, APOE, APOH, APOL1, APOM, APP, ARHGDIB, ARPC1B, ARPC2, ARPC3, ARRDC1, ATL3, ATP1A1, ATP2B1, ATP6V0D1, ATP7A, ATRN, AZGP1, B2M, BAG2, BASP1, BPGM, BST2, C16orf54, C1QA, C1QB, C1QC, C1R, C1S, C4A, C4B, C4BPA, C4BPB, C5, C5AR1, C6, C7, C8A, C8B, C8G, C9, CA4, CALCRL, CALML5, CAMP, CANX, CAP1, CAPN1, CAPNS1, CAPZB, CAST, CAT, CAVIN2, CCT3, CCT7, CCT8, CD151, CD36, CD37, CD44, CD47, CD53, CD55, CD58, CD59, CD5L, CD63, CD81, CD99, CDC50A, CDC5L, CFB, CFHR1, CFI, CFP, CHMP1B, CHMP4B, CIB1, CLDN5, CLIC1, CLIC4, CLTC, CLU, COL1A1, COL1A2, COL6A1, COL6A2, COLEC10, COLEC11, CORO1A, CORO1C, COTL1, CP, CPT1A, CR1, CRIP2, CSTA, CSTB, CYB5A, CYB5R3, CYBB, CYBRD1, DAAM1, DCD, DDI2, DEF6, DERA, DMTN, DNAH6, DPP4, DSC1, DSG1, EHD3, EMCN, EMILIN1, ENDOD1, ENG, ENO1, EPB41, EPB42, ERMAP, ERP44, ESAM, F11R, F13A1, F2, F5, F8, FABP5, FAM151A, FBLN1, FCER1G, FCGBP, FCN2, FERMT3, FGA, FKBP1A, FLOT1, FYB1, GAPVD1, GCLC, GDI2, GLRX, GNAQ, GNB1, GNB2, GNG5, GP1BA, GP1BB, GP9, GPRC5B, GPRC5C, GPX1, GPX3, GRB2, GYPA, GYPC, HAGH, HBB, HBD, HBG1, HBG2, HBQ1, HEBP1, HEG1, HLA-A, HLA-B, HMBS, HP, HPR, HPRT1, HPX, HRG, HSPG2, ICAM1, ICAM4, IGL, IGLL5, IST1, ITGA1, ITGA2, ITGA2B, ITGA6, ITGB1, ITGB2, ITGB3, ITIH1, ITIH2, JAM2, JCHAIN, JUP, KEL, KLKB1, KNG1, KPRP, KRT1, KRT6B, LAMC1, LAMP1, LAMP2, LDHB, LGALS3BP, LIMS1, LMAN2, LPA, LTB4R, LTBP1, LXN, LY6G6F, LYN, LYZ, MAPRE2, MARCHF8, MARCKS, MBL2, MCAM, MFGE8, MINPP1, MME, MMRN1, MPO, MPP1, MUC2, MUC6, MYCT1, MYH9, MYL4, NAP1L4, NAPA, NCEH1, NCKAP1, NECTIN1, NHERF1, NHERF2, NID1, NSFL1C, NT5E, OIT3, OLFM4, ORM2, P4HB, PAICS, PARVB, PCYOX1, PDIA6, PEAR1, PECAM1, PEPD, PF4V1, PFKL, PGD, PGLYRP2, PGRMC2, PIEZO1, PIGR, PIP4P2, PITHD1, PLEK, PLG, PLP2, PLSCR1, PLSCR4, PLVAP, PODXL, PON1, PPBP, PRDX1, PRG4, PRKCSH, PROS1, PSMA3, PSMA4, PSMA5, PSMA6, PSMA7, PSMB1, PSMB2, PSMB4, PSMB5, PSMB6, PSMB7, PSMC1, PSMC2, PSMC5, PSMD11, PSMD12, PSMD3, PSMD5, PSMD9, PSME1, PTGFRN, PTPRC, PTPRJ, PTTG1IP, RAB10, RAB1A, RAB21, RAB27B, RAB32, RAB35, RAB5B, RAB5C, RAB6B, RAB7A, RAB8A, RAB8B, RAC2, RALA, RALB, RAN, RANBP1, RAP1A, RAP1B, RBP4, RDX, REEP5, RELN, RNH1, RP2, RPIA, RSU1, S100A4, S100A6, S100A8, S100A9, SAA4, SACM1L, SDCBP, SEC22B, SELENOP, SELL, SELP, SELPLG, SEMA7A, SERPINA1, SERPINA3, SERPINA6, SERPINC1, SERPIND1, SERPINF1, SERPINF2, SERPING1, SFN, SKP1, SLC16A1, SLC1A5, SLC29A1, SLC2A1, SLC30A1, SLC40A1, SLC43A2, SLC44A2, SLC4A1, SLC7A1, SLCO2A1, SMIM1, SNAP23, SNX3, SPN, SPP2, SPTA1, SPTB, SRC, SRI, SSC5D, STEAP3, STK10, STOM, STX7, SVIP, TAGLN2, TALDO1, TBC1D2, TF, TFRC, TGFB1, THBS4, TLN1, TMED10, TMED7, TMOD1, TMSB4X, TMT1A, TPM1, TSG101, TSPAN14, TSPAN4, TSPAN9, TTN, TTYH3, TUBA4A, TUBB1, TXN, UGGT1, USP14, VAMP8, VAPA, VASP, VNN1, VPS28, VPS37B, VTN, VWF, XIRP2, XK, XPNPEP2, YWHAG, YWHAH, YWHAQ, YWHAZ, ZYX
